Source: Rummagene, which extracts columns of genes from supplementary tables. Genes are given as human symbols even where the study used another organism, and not in the table's order.

Genes (312): ABCF1, ACACA, AGAP3, AGK, AHNAK, ALYREF, ANXA2, AP2M1, ARGLU1, ASAP2, ATAD3A, ATP5F1A, ATP5F1B, ATP5F1C, BCLAF1, C1QBP, C1orf35, CAAP1, CAVIN1, CCDC47, CCDC59, CDC5L, CDK12, CGN, CHD4, CHERP, CKAP4, COIL, DAXX, DDX17, DDX18, DDX21, DDX24, DDX3X, DDX41, DDX46, DDX47, DDX5, DDX52, DDX54, DDX56, DHX15, DHX30, DHX37, DHX9, DIMT1, DKC1, DMD, DNAJA3, DPM1, EEF1A1, EFTUD2, EIF2S1, EIF2S2, EIF2S3, EIF3A, EIF3B, EIF3D, EIF4A3, EIF5B, EMD, ENY2, ERAL1, ESF1, ESYT2, FAU, FBL, FIBP, FIP1L1, FRG1, FRMPD2, FSIP2, FTSJ3, G3BP1, G3BP2, GAPDH, GNL3, GNL3L, GTF2F1, GTPBP4, GULP1, H1-0, H4C1, HNRNPA0, HNRNPA1, HNRNPA2B1, HNRNPC, HNRNPD, HNRNPF, HNRNPH1, HNRNPH3, HNRNPK, HNRNPM, HNRNPU, HNRNPUL1, HSD17B12, HSP90AB1, HSPA8, HSPB1, ILF2, ILF3, IMP4, ISY1, KPNA2, KRR1, KTN1, LMNA, LMNB1, LMNB2, LRAT, LRRC59, LUC7L2, LUC7L3, LYAR, MACROH2A1, MACROH2A2, MATR3, MCCC2, MED19, MFAP1, MRPL10, MRPL14, MRPS12, MTDH, MUC16, MYBBP1A, MYH9, MYO1B, MYO1C, NAT10, NCBP1, NCKAP5L, NCOA5, NGDN, NHP2, NIFK, NOC4L, NOLC1, NOM1, NONO, NOP53, NOP56, NOP58, NPM1, NUCLEOLIN, NUDT21, NUMA1, NUSAP1, OSBPL8, PABPC1, PCBP1, PCCB, PFKP, PGAM5, PHB2, PNISR, PNN, POLR2A, POTEE, PPIG, PRKRA, PRPF19, PRPF38A, PRPF40A, PRPF6, PRPF8, PTPMT1, PUF60, RACK1, RALGAPB, RBFA, RBM15, RBM17, RBM25, RBM39, RBMX, RCN2, RNF2, RNH1, RNPS1, RPL10, RPL10A, RPL12, RPL13, RPL14, RPL17, RPL18, RPL18A, RPL22, RPL22L1, RPL23, RPL23A, RPL24, RPL26, RPL27A, RPL28, RPL29, RPL3, RPL30, RPL31, RPL34, RPL35, RPL36A, RPL37A, RPL38, RPL4, RPL6, RPL7, RPL7A, RPL8, RPLP0, RPLP2, RPN2, RPS10, RPS11, RPS13, RPS14, RPS15A, RPS16, RPS18, RPS23, RPS24, RPS25, RPS26, RPS27, RPS3, RPS3A, RPS4X, RPS5, RPS6, RPS7, RPS8, RPS9, RRBP1, RRP1, RRP12, SAP30BP, SART1, SDAD1, SF3B1, SF3B2, SF3B3, SF3B4, SF3B6, SFPQ, SGPL1, SINHCAF, SLC25A1, SLC25A3, SLC25A5, SLC25A6, SLC6A3, SLX9, SMARCA4, SMARCA5, SMN1, SND1, SNRNP200, SNRNP40, SNRNP70, SNRPA, SNRPA1, SNRPB2, SNRPD1, SNRPD2, SNRPD3, SNRPF, SPOUT1, SRP9, SRRM1, SRRM2, SRSF1, SRSF10, SRSF2, SRSF3, SRSF5, SRSF6, SRSF7, SRSF9, SSR1, SSRP1, STAU1, SUPT16H, SYNCRIP, TBL2, TCOF1, TEX10, THOC2, THRAP3, TJP1, TJP3, TMA16, TMCO1, TMEM33, TMOD3, TRA2A, TRA2B, TRMT10C, TUBB, TUBB4A, TUBB4B, U2AF1, U2AF2, U2SURP, UBR4, UTP14A, UTP15, UTRN, VANGL1, WNT16, YBX1, ZNF638
Column: elife-55102-supp7.xlsx-Combined-Gene_Symbol

Paper: PMC7591261 (part 3 of 3)
